Paper: PMC4056347
Gene lists read by software from the paper's tables and supplementary files (Rummagene). Names were converted to human gene symbols, whatever the organism studied; row order is not kept.

Column: gb-2014-15-4-r55.nxml--Gene
Caption: variations, putative cancer-causative genes were predicted by driver gene score calculation (see Additional file **1**)  Top candidate driver genes in 14 diffuse-type gastric cancersPIK3CACDH1SNRPNTP53CMKLR1CYP2A7GUCY1B3PAPOLBMYH9FAM71BC10orf90AKAP8ZC3H12BSFTA3SENP7TMPRSS6PAGE2
Genes (16): SENP7, PAPOLB, SNRPN, TMPRSS6, ZC3H12B, PAGE2, TP53, AKAP8, CMKLR1, MYH9, CYP2A7, GUCY1B1, GARIN3, PIK3CA, C10orf90, CDH1

Column: gb-2014-15-4-r55-S2.xlsx-Additional_file_2-Additional_file_2_The_list_of_variations_in_coding_region_altering_amino_acids_and_splicing-site
Caption: affected genes were different. By subtracting mutations found in normal blood genomes, we identified 9**2**  Additional file 2Variations in coding region (altering amino acids) and splice site  Click here for file
Genes (884): NMU, ARID4A, SLC16A9, PAPPA, CARD11, OR4A15, PREX2, ZNF626, H2AC1, PAK4, ANKRD16, ANKRD26, CCNJ, PTPA, MAP9, JPH1, TRPM2, NACA, TSHZ3, HADHB, MYO3A, CYP27B1, TRPS1, ADD3, PIK3CA, LRRC27, ANKRD24, DEGS1, ZNF668, PAH, OR5T3, PLIN1, ALDH1A1, APOB, DOCK5, KRTAP24-1, GRAMD1C, GRXCR1, PDZD7, SIGLEC12, TCHHL1, ASXL2, COL6A6, CILP, TRPC7, CDC27, RASSF1, PGAP2, KCNB1, DHX58, SPART, ABRAXAS2, GIGYF2, CHD5, SDK1, DDI2, NRSN1, TUSC3, DYSF, TAF15, COL11A2, PRRX2, PAK3, AKR1A1, IGF2, EPX, FAM120C, MAGEF1, OBSCN, LRRC43, SCN5A, MYO18A, BICDL1, ABCA8, FAH, USP13, PAGE2, NEK1, APAF1, ABAT, CDH1, ZNF12, ACP6, TMPRSS6, TIAM1, FKBP9, C22orf39, TPD52L2, HIVEP2, PADI4, TP53, ORC5, JPH2, NOTCH3, FERMT1, ADGRF1, RNPEPL1, SYNPO2, CFAP65, TANGO6, ZNF334, WNK2, SRRM5, RIMS1, A4GNT, INSR, NOX1, CCDC39, C8orf34, PDZD2, TBP, RAB11FIP3, VLDLR, GGT7, CSMD2, QTMAN, ZNRF3, LAMA5, GOLGA1, GPR78, CUL4A, TBC1D32, RNF111, CNGA3, HERC2, FCRL2, FZD3, ATXN2L, FFAR2, FUBP3, STAT6, CHRDL1, AGO2, KCNAB1, PCCA, DENND3, GUCY1B1, KCNC1, EZH1, ZNF783, GABBR2, MINAR1, NFATC2IP, RIMS2, LRFN4, CAMK1G, DNASE1L1, DGKI, SLC5A8, PRB4, CDH6, ST6GALNAC4, GABRP, MUC12, PCDHB4, PABPC1, PRR32, SRXN1, CYP26B1, CENPT, C1QTNF7, ADRB3, TOGARAM2, LRRC8E, PCM1, CXorf58, RPL10A, MCF2L2, RARRES1, PIGB, WNT10A, SPECC1, RIPOR2, TEX44, FBXO47, ZNF799, TBC1D20, ASL, AP2A1, SLC45A4, CLDN2, LRRC59, FGD5, ZNF138, ADGRF4, CDT1, CHRNB1, TUBAL3, ADAMTS3, TRIP13, TPO, GALNT13, WWTR1, YY1AP1, FOLH1, CYP2A7, DNAH2, OSMR, PROKR2, CENPF, TACR2, SEPTIN7, ALK, ERBB3, CEMIP, IRF2BP1, LCA5L, CFAP57, ASAP2, FSD1, CAND2, PCDHGB6, BMP2K, ADGRB2, ACVRL1, KRT6A, ENPP4, RB1CC1, PCBP4, DNAH10, DRC1, BRCC3, RIN3, PPP1R10, OR4S2, MMP16, SATB2, PCDHA13, C9orf72, CDH7, C6, ELMO2, RECQL, KLHDC4, UTP23, HK3, ZDHHC14, MYO7A, ZCCHC2, MAGEE1, CRISP3, KCNS3, UNCX, ALDH3A1, GAPVD1, SLC22A8, ARL10, PDZRN3, TENT2, USP29, SERPINA7, KIF21B, CTRC, PEX11B, SUPT3H, ZNF486, SNRK, LPP, LMF1, CSRNP1, ANKS1B, DCAF8L2, TNFRSF8, CHIT1, RBMX, RBMXL3, ZNF347, PPP2R5B, VCX2, CCDC102A, KIF3A, STAR, ZFHX4, ZNF789, MYO9A, GCN1, KIF27, DMD, PDZD4, CLPB, SENP7, TMEM187, CEP192, ATP11C, WDR90, SURF6, OR56A3, PCDHB3, NT5C2, CCIN, CERCAM, MDGA2, OR4L1, GLUL, WIPF1, SLC10A1, TEKT3, WNT2B, PTPRZ1, CLCNKB, ANKRD13C, CDK6, NPHS1, TNRC18, TRMT1, HCN1, RASL10B, SMURF2, FHOD3, PIWIL1, CERKL, SSTR1, SYT5, LBP, MEIOC, NPC1L1, MYO3B, MEIS2, NFKB1, OR2M7, NEXMIF, ARID1A, PCDHGA10, MMGT1, TP63, TRAPPC6B, CLEC1B, GDA, MME, PCBP2, KALRN, FAT3, OR2A5, PCDHA7, VPS8, DOCK4, KPNA7, FBXW7, SFSWAP, HLX, PADI1, SEMA3G, CDK12, B4GALNT4, PCDH19, NHSL3, STX11, PPL, TIMM44, RPS6KA5, ARHGAP6, KIF22, TALDO1, CARMIL3, MYEF2, PCDH15, APOO, ZNF418, INTS1, ITGAL, ZNF560, SNRPN, FSCB, FBXO24, ZNF841, SYT4, TCHH, SMAD2, OXNAD1, SLC6A9, CPLANE1, ADCY3, SAAL1, XKR6, ACAN, PSG8, SPATA2, CLEC14A, HUWE1, GPR179, SYCP1, FAM110B, BRD10, ADAMTS10, OR10J1, GAS2L1, FRMPD1, FAT4, C5orf34, ASPG, ST18, ADGRV1, ZDHHC15, PAX4, OR13C2, KDM6B, ARMC2, TMEM151A, CACNA1S, FOXP3, GYS2, C7orf57, NELL1, ASH1L, CNTN3, SERPINE1, CKAP2, CCDC106, SLCO1B1, SLC6A19, FLT4, VWA5B1, LVRN, FERD3L, PTEN, PTX4, PRKN, SCN4A, ZBTB38, SELPLG, KIF4B, AIM2, MYT1L, TRIM7, DPP8, ARHGEF16, KATNAL1, IL23A, TENM2, HELZ2, VMAC, PNPLA7, ADGRB3, SYT8, OR52K1, ATG2A, OR8J1, MTMR1, UTS2R, LRRK2, ARFGEF1, DEPDC5, LRPPRC, CFAP47, VWA1, HOXA11, MAGEC1, EEF2KMT, ANO7, RAG1, C5, RYR1, PLEKHG4, TRPM1, HDAC7, LRP2, ZIC5, SSTR2, IP6K1, PCDH1, TNFSF4, LEKR1, APBB3, ZBTB24, NUP153, OR6C70, NRG3, ADH1C, STPG2, LRRC38, LMNTD1, MROH1, COL19A1, DISC1, TRPM8, TGM7, TSNAXIP1, STEEP1, TXNIP, PIK3IP1, GNA13, CLCN4, GREB1, TMEM132D, RSAD2, NFAT5, CFHR4, HTRA1, GPRASP2, GPR6, COL5A1, HOXD3, ZGRF1, LIG1, CAMK2B, SI, ASCL4, MYH3, CDC37, ADAMTS20, AHCTF1, CALCOCO2, DACT1, CCDC190, INTS5, CD1B, TAOK2, ZNF829, DNAAF4, SYNE1, DSCAM, RTL1, ANKRD28, NEU4, CNTLN, CADPS, CPNE7, TRIP11, RPAP1, CCNB3, NHSL1, ZNF133, ZBTB4, IGF2R, GPATCH1, COL6A5, PDE3A, ARID3A, SEC16A, EMILIN1, PRKG1, PCSK4, KIF18A, DGLUCY, CHM, ACOT2, ABCB1, MAGEB3, CBLC, C3orf38, THEMIS, CDK14, PTPRK, PCDHGA6, GATA3, EPHA10, OR2T1, EPN2, OVGP1, MBP, DAB1, ZC3H12B, VCAN, SLCO2A1, PYGL, FBXO11, SALL1, ZNF177, G3BP2, DRC8, SHROOM2, CTSH, IGDCC4, LILRB3, SLC4A2, SLC2A13, AXIN2, KLHL27, AXIN1, EPHA6, TSHZ2, LCE2B, CHGB, AHRR, UBR1, MEGF8, EPB41L3, DCC, HSPA4, CELF6, TOR2A, GHR, ITGAV, AFF2, FAT2, REM1, CACNA1C, XKR7, RBM23, HBM, EIF2S3, TRPC6, JAM2, METTL8, CCDC63, LRRC18, CLU, NAA10, METRN, RAPGEF1, POU2F1, MRPS5, ADAM29, CTHRC1, DOK7, CALHM5, KIAA0825, AKAP11, PKD1L1, C6orf118, EEF2, CNGB3, ZNF8, EEPD1, CA10, ZNF716, RYR2, RPGRIP1, LAMA1, ZNF470, PCDHGB2, ADGRG4, SLC27A5, ACTN2, CASP12, GRM1, NMB, PPP2R3A, NLRP1, NEFH, FCGBP, SLITRK1, KIF17, KIAA1549, TTYH3, COL12A1, SCAF11, HIF3A, CPA5, CIZ1, DHX32, CCNA1, PCCB, KLK1, CACNA1G, ATN1, PANX2, OR8S1, CEP170B, BCL10, TRIL, DAB2, EPHX4, UGGT1, CMKLR1, FSTL4, OR51B2, SMPD2, DPY19L3, OR6C75, GRK6, EML4, PRKCB, GRIA4, NCAPH, TAF4, TAS2R60, OR4C16, ADNP, HSPG2, PRTG, KIRREL1, TRIML2, MROH2B, USO1, OR3A3, COL5A2, RCN2, KNDC1, ADAM18, CHRNA9, CSPG4, PCDH11X, C3, PRR12, OR5D14, IRF9, FBXO38, OR5D13, ATP6V0D2, TRIM35, NTSR1, COL11A1, GARIN6, PAPOLB, CD83, ZNF30, ANOS1, NAV3, NFE2L3, CMYA5, MYH2, HDAC6, TENM1, MUC16, ZNF513, GNS, F8, PKMYT1, ADCY8, KLHL38, WDR7, GBA3, SLITRK6, SAMD4B, FBXO33, NLRP5, MCHR1, SLC4A10, SIGLEC6, TTYH2, SFMBT2, MAN2B1, HPS5, LRRC3B, KCNG4, ADAM12, FCRL5, FAM181A, MED23, BIRC6, ATRN, ASTN2, COL6A3, STAG1, THAP12, PDLIM1, WDHD1, PPID, PTCHD1, SRSF2, UPRT, CRAT, DDX56, CDC25B, DNAJC6, ACAP2, CNOT4, MDH2, MROH9, TMEM200C, IVL, ANGPTL5, VAC14, FHOD1, RFTN2, C1orf185, TAS1R1, CDH22, ADGRD2, AGPS, LRRC8C, CDC14A, SPIN4, BSPRY, SCUBE1, WDR70, RTTN, RSPO3, SHROOM4, RYR3, RUNX1T1, NPFFR1, SLITRK2, ZNF438, NCOA3, ROBO2, ZMAT4, AP3B2, UBE2O, KIF1A, FSIP2, ZNF670, ADARB2, DEAF1, MPL, PCDHGA4, OR10A3, ZNF544, MIEF2, CUBN, PROX1, CNTN5, GABRB1, ITIH5, ADA2, TBXT, C10orf90, DLAT, SERPINH1, HSF1, GRIA1, ARHGAP25, SNAPC4, TEPSIN, PHGDH, ARHGEF9, INSYN2B, SPATA31E1, IL5RA, LRFN5, PDGFD, BCOR, HS6ST2, DNAH5, WNK3, THOC2, MAP3K5, BCL6B, ATP2B3, ARAP1, FAM135A, ZNF677, TRPM3, KIF1C, HK2, JPH3, SH3RF3, ADAMTS16, SLC22A24, DRD2, TBC1D9, IL1RAPL2, CX3CL1, OR1C1, SLC27A3, CIMAP1D, TFR2, NAP1L3, PFKFB4, PSMD8, LSR, ARMC1, CHGA, IRS4, MAGI2, KIF13A, CD99L2, CCDC91, MYH9, ABLIM1, PCK2, BMP1, COL14A1, LAMC1, FLCN, TAF1C, CDH8, CLDN1, RFXANK, MCM7, GPC1, ZNF784, CCDC57, ARAF, PPP1R21, NIPSNAP3B, PROSER3, LRRIQ3, TTN, SPATS2L, DNAJC7, GPR37, UST, GRID1, GARIN3, ZGPAT, AKAP8, RASA2, OR7D2, GMEB1, NPRL3, AR, TTC3

Column: gb-2014-15-4-r55-S3.xlsx-Additional_file_3-Unnamed_2
Caption: translocations. We found 664 somatic SVs in each IGC sample pair (285 large insertions, 28**3**)  Additional file 3Putative somatic gene breakages by structural variations  Click here for file
Genes (1791): H2BC5, GPHN, SHISA5, CPQ, GSG1L, ITGA2, UTRN, CDC14B, SKIC8, SLC35A3, DRC8, SEMA6D, PTCD3, CFAP20DC, ZNF407, ARHGEF3, FBXO28, RFX8, HIVEP2, RYR1, ACVR1B, ZNF83, CALN1, EIF4E3, TAF12, TRIP11, ZMAT5, LARP4, SSBP2, CWF19L2, METTL15, NRXN1, DNAH1, KIF13A, GLIS3, RNF103-CHMP3, RGS6, DNAJC5B, PSME3IP1, ZC3HAV1, LSAMP, ZNF845, LRRC59, IL2RA, RIC1, C11orf65, SMAP1, ABLIM1, EIF2S3, IL17RD, TRIM39, RASSF5, PCCA, TET1, NXPE3, COL11A1, ADAM19, SAR1A, PXDNL, PDE4D, PGM3, SGO2, NOS1AP, C8orf44-SGK3, DPPA4, DCDC2B, CFHR1, SEC63, ZNF273, MYRIP, CHST11, ERBB4, DPY19L1, CDYL, FHIP1A, ITGA9, ZFYVE9, PAK5, DENND4B, ANXA10, MAGI1, SLC38A10, ALOX12, LMTK2, SLCO5A1, CERS6, AKAP13, WDR91, VTI1A, FARS2, UNC13A, ZNF92, NTRK3, NCALD, RHOT1, FKBP5, CBLB, R3HDM1, KHDRBS2, SIL1, THSD7A, AUTS2, CNTN3, MYSM1, RBFOX1, RARRES1, TRIM67, MED13L, ARL15, TBC1D32, VMP1, EOGT, NT5C2, FHIT, UPF2, ZNF562, MOBP, IMMP1L, MATN2, YEATS2, KCNQ1, ANKRD36, SPINK4, SNX16, LRRC15, TLL1, TMEM163, TCFL5, IPO11, RSRC1, FRMPD4, ATP9A, TNPO3, PPP6R3, TMEM128, GTF2I, XPO6, RPL31, MUC4, PDE6A, SNX8, ARSD, STARD10, LPXN, CDH7, UHMK1, TMEM212, GGA3, ZBED8L, SLC35E1, AGPAT4, PCNT, ZNF112, PAK1, TBCD, CAMK1D, LYST, HIP1, DHRS4, SVEP1, METTL25, LHFPL3, USP10, STEEP1, DOCK4, P4HA1, CMYA5, IBTK, BCAS3, KCNS3, ANKRD30B, PRKCE, CNTNAP5, OLA1, HCN1, POLQ, ZKSCAN4, SGIP1, IKZF2, SEPTIN6, DPP6, VWC2, LMO7, GOPC, CDKL5, LILRB3, EXOC5, ESR1, ACYP2, CFAP52, CPM, LRRTM2, ACAT2, SDK1, ANKRD28, RHEB, LRRC69, NALF1, PIK3R1, KCNH7, RABGAP1L, MARCHF1, PTPRK, MAST1, CARD11, EPB41L2, NOCT, LRIG1, KANK4, DHX9, ATM, TMEM132B, SETD6, OR2L13, TSC1, NCOA3, GDA, FAM135B, KRCC1, RPS10-NUDT3, SCN1A, STAU2, SLC5A11, GLT8D2, GLB1, MIB2, NNT, NXPH1, VARS1, SKAP1, JMJD1C, ARID4B, L3MBTL4, CDC37L1, PGBD5, TALDO1, SP3, ENPP2, CADPS2, MIS18BP1, UTS2B, CAPZB, KRTAP4-11, MCOLN3, ITFG2, AGMO, BPTF, GALNT17, TNFAIP8L2-SCNM1, KCNJ12, MRPS30, PRDM2, LIMCH1, CNTLN, PSMG2, PIRT, RSBN1L, ATP8A2, JAZF1, DPCD, TLL2, INVS, RSU1, NRAS, NEK11, ADGRF5, DNAJC3, CMIP, BCLAF1, PCLO, MYT1L, GRID1, MAGI2, DSE, GATA6, EDA, CCDC40, PARD3, TMC5, DECR1, KNG1, OLFM3, GAS2, FRMD5, SPHK2, LRRC7, SEMA3A, ZNF225, DHX29, GTF2IRD1, TM7SF2, SORBS1, EFNB2, ARPP19, RASSF3, ENPP6, PID1, DTNB, CHCHD6, ARHGAP44, ARL6IP6, HP, ZSWIM7, PDCL3, CSMD2, PRPF3, COL19A1, ME3, SCUBE2, PTPRF, KIAA1328, MCTP1, SLCO1B1, PKN2, CA10, LMNTD1, ABCA12, TFPI, NTN4, MAGI3, NWD2, ADAM7, TXNRD1, LAMC1, CRPPA, ABCC4, ZNF510, ATG14, KYNU, HECW2, SLC8A1, GMCL1, HIVEP3, SLC35E2B, AGTR1, CHRM3, SORCS1, SAMD13, ARHGEF28, TCF12, ARV1, CHSY1, COX10, PPP4R3A, MRAS, ELAVL1, PRRC1, DSTN, WDR45B, OR8G1, SLC9C1, FEM1B, SIM1, CNST, SMCO4, KCTD8, NCOR1, DEPDC1B, MGAT4C, ZNF718, SCFD2, CREG2, PDZD2, MXI1, FHL2, CDH26, SYNPO2, IRX6, SH3GL2, BTLA, ANO3, IWS1, DHX15, ANXA11, EMB, RYR2, PKD2, EZR, SOX6, JAK1, LNX1, BAZ1A, BABAM2, CNTNAP2, MYO1E, UNC13B, SMC5, SNIP1, PYROXD1, RBM4, SLC23A3, DAAM1, CAMKMT, PAX5, CLSTN1, HCRTR2, PRKN, RSPO3, ABTB3, SLC4A5, FOXN3, CKAP5, ARHGAP15, ZNF277, FBXO11, PDE1B, MVB12B, NUDT21, GSK3B, DPH6, ARMH4, KDM5B, COL25A1, ODF2, ZNF613, KAZN, SDHA, BAGE5, MON1A, PALLD, DNAJC1, IQCJ-SCHIP1, CUBN, CAP1, NHSL2, ULK4, FSD2, GLCCI1, CKAP2, SLC11A2, HK1, FANCM, GXYLT1, SHISA2, WDR19, KCMF1, C6orf118, ZNF451, TEK, INTS3, VSIR, ZSWIM6, GALNTL6, GABRG3, PREPL, ACSL3, SENP5, NEDD9, BRWD1, DENND5B, PLCH1, CBLN4, UGT3A1, KCTD5, SYT10, PRKAA1, AP2B1, PCMTD1, APC, PDE2A, GALR1, FER, TNFRSF1B, PTPN9, HORMAD2, SCLT1, ARHGEF12, IQCH, PKP2, FGD6, SNX1, RIMS1, NKRF, SPACA5, CBL, CREB3L3, ZNF525, CLYBL, NBPF1, MGAT4A, CYSTM1, FAM124A, PPP1CB, NPSR1, TADA2A, HECTD1, DLG2, IMMP2L, ZNF25, GNA13, EXT2, PLCL2, PLIN1, TPH2, SLC15A2, GALNT11, PTPRE, VPS13B, PDE8A, CDH13, SMARCC1, ALKBH8, BCR, SPOCK3, ASIC2, SORL1, FBXL13, ATP2C1, PCDH7, SUSD3, CDC42BPA, PRIM2, ATXN7L1, GLG1, SGCZ, SNTG1, PRKACB, CARMIL1, GRIA1, RAD1, TMEM33, PRSS12, KLHL6, FST, COL4A3, MACROD2, ACSL5, CATSPERE, PCBD2, CTNND2, BMERB1, LAMA2, PELI1, DNAH12, SPIDR, TJP2, EFCAB14, AGAP1, PKNOX1, BPGM, EFR3A, EML5, ESRRB, SHCBP1L, MINDY2, TJP1, SNX6, MYO5A, NEDD4, N4BP2L1, SPATA17, OVOL2, KCND3, ABI3BP, HDAC9, ZNF786, PPP3CC, UNC119B, BICC1, DNER, ZNG1A, MRPL1, NIM1K, TTN, TENM4, CWH43, PTEN, TTC29, ARHGAP26, MYO16, SEMA5A, CHD5, HGD, FMNL2, THOP1, CACNB4, ATP10D, EXOC4, EXOC1, OTUD7B, EPHA6, PPP1R15B, ABCB5, RBM6, DCAF8, SPPL3, GOLM2, NTRK2, GPC3, SNX29, URB1, FNDC3B, NDUFAF2, DIAPH3, C8orf34, FGF12, ST20-MTHFS, KIR2DS4, KIAA0825, PDHX, USP32, RALYL, APOOL, ANO10, AP2A1, DPYSL4, GBF1, ACOT7, KIRREL3, IL1RAP, SIMC1, LILRB1, CCDC80, GRB10, HTR1E, CDC123, VPS35, AMDHD1, TMEM117, ATG5, PLA2R1, ZNF664, SLC9A2, NVL, SUPT3H, SEC16B, MEIS2, SPRED2, APLP2, MYLK, LRMDA, RELCH, CLDN11, DEFB124, ADK, RPL37A, ZNF804B, TMPRSS13, VWA8, ANXA13, DOCK3, BAGE3, FGF14, C10orf120, CSGALNACT2, F8, CPA6, DNAH6, NT5M, TAOK3, UBR3, TCF4, CAMTA1, XRN1, PTPN21, SHANK2, MAP4K5, GLS, TRIM36, BTG1, TANC1, ADGRL2, KANK1, ZNF7, KRABD5, IGF2BP3, ABHD17A, EFHC1, NF1, CPD, ADGRG2, BUB1, ZGPAT, CCNY, EDEM3, MGAM, HDX, SLC25A42, HHAT, KCNAB2, PRKD1, TXLNA, SLAIN2, FBLN1, FSHR, KLHL12, SPAG1, ABCA9, GMPR, RCC1, LPIN1, KCNT2, ZFPM2, SLC7A1, SLC39A10, SLC9A9, ZNF814, PDSS2, TINAG, SPIRE1, TOX2, OSBPL8, FOXP4, NEXMIF, TEC, NEGR1, NSD1, SMAD3, CTNNB1, RASAL2, PPP1R12B, FAM117B, TULP2, MYNN, ANKRD31, DNAJC6, UBR5, GABRG2, ERP44, SULF2, PIK3CG, RNF19A, DCC, FBLN7, STRN3, ACTL6B, VTA1, CCDC91, GMIP, HPCAL1, CTSO, STAB2, ASPH, DOCK1, XRCC4, PCGF6, BRWD3, LGR6, ADGRB1, MRTFA, CSDC2, OSBPL6, NGLY1, PTPRR, RNF170, SLC25A21, SPATA6L, EPB41L4A, PIK3C2A, RAD54B, NPAS3, SRL, CD58, SNRNP70, PHLDB2, MTHFD1L, VDR, SLC15A5, NEK10, PLEKHA8, NTM, TRAPPC12, TNIK, PLCXD3, NELL1, MAK, DENND1B, PROM1, ADPGK, ASCC3, GRM3, SPATA16, CIT, ADAM12, TNKS2, RBMX, PLA2G4D, FANK1, NF2, KHDRBS3, RFX3, NCOA1, EFCAB11, LIMS2, CADM1, ATG7, BAIAP2L1, CD96, PIK3C2B, TLN1, PLEKHM3, TRIM24, TNKS, SIPA1L1, TPPP, PRKCA, ADAMTS2, DPH5, ARL8B, C5, ARHGAP18, ARHGEF38, NEBL, CATSPERB, AKAP7, SPRYD7, CSMD1, NUP210, XKR4, SPSB1, EFTUD2, SH3KBP1, SCN3A, CCSER1, COLEC12, ERBB2, TENM1, LATS1, FCRL2, PAK3, KIF24, GMPS, CNOT4, MAD2L1, ALCAM, EEF1AKMT2, DGKB, SDCCAG8, SEPTIN7, LDB2, BNIP2, SNX24, DGLUCY, NDUFB3, LRRTM4, PPP1R3C, DIP2B, ATIC, ARIH1, SEMA5B, FAM13A, TGFBR2, EMC1, PYY, CYP4F3, SELP, AGO3, TDP1, IQGAP1, HMCN1, ITGAV, SCLY, GNA12, NUDT3, MEX3C, VCL, PPIP5K2, AMMECR1, DACH1, LUZP2, FAM162A, FYB2, IGF2R, KIR2DL1, SLC16A7, NSMCE2, BATF3, ASTN2, DDAH1, SCHIP1, USP53, LYSMD1, AFF1, PBX1, ATP8B2, PPEF1, DRP2, DNAH5, NRG1, ANKRD30BL, NOX4, HSF2, LRRC4B, MYCBP2, ZNF709, ASXL1, GABRB1, CCDC73, HMGCLL1, ECE1, NOP14, PABPC1, TANC2, WDPCP, KALRN, MAST2, CNOT1, P2RX7, RBAK, ARHGAP24, LARGE1, FLNA, PDE1A, HERC2, CADM2, SLC16A2, WIPF2, RAB20, USP7, LRBA, EVA1C, ATP13A4, ADAMTS3, BMPER, TLE3, FBRSL1, ALMS1, EIF4G3, SLC12A8, MYOF, EHBP1, SEC24D, CDH23, TRIM39-RPP21, PTPRG, KIF3C, LGI4, AGPS, ZNF157, GYPC, ERI1, ADGRA1, PHTF2, BNC2, PHC3, DOK5, ATG10, SECISBP2L, KLKB1, AXDND1, SUSD6, HIF1A, SUPT16H, PRKG1, TPM2, SKIL, SLC9B1, LY75-CD302, CSTPP1, DCDC1, PRIMA1, RPN2, RAD51C, SPOCK1, ABCB4, PLXNA4, TAF2, CENPP, COA6, ODAD3, HPS1, UBA6, CDH4, PDE11A, UGT1A8, CTNNA1, P4HA3, RANBP17, CELF2, TMC1, GABRA5, SGMS1, ZNF777, ERC1, GRB2, SORCS3, TSKS, ANXA1, MAP7, KLHL38, MLPH, ADAMTSL1, DISP1, CPLANE1, LRP5, LARP1B, PITPNB, ZDHHC14, ARFGEF3, EZH2, FSTL4, PIK3CA, PLSCR2, CFAP97, WASHC5, UIMC1, SLC6A14, KNL1, SELENBP1, ELAPOR1, NOL4, ENAH, TNN, ATP9B, ROBO1, RTN4RL1, G2E3, PPP1R16B, PLCB1, GAD2, MAU2, CFAP95, ALK, ANKRD13A, DCAF13, OPCML, FBXL5, GMEB1, EXOC6B, GALNT2, AIG1, ARID1B, RFX2, KDR, PIP4K2A, HIBADH, NRCAM, HNF4A, FAT1, GPC6, TUBGCP4, RTL4, PI4K2A, SLC13A1, ACTR3, UTP6, ADI1, RPIA, MID1, HNRNPA2B1, GTF2F1, VGLL4, TTLL3, SIPA1L3, CDK15, IL10RA, PTPRJ, ARGLU1, TMTC1, SPAG5, PCYT1B, COL5A3, ASH1L, FOS, COL3A1, EP400, SLC9A1, DOCK7, XYLT1, MORC2, RETREG3, MYO7B, BIRC6, IL1RAPL1, KCNH4, CDK6, GNAI1, TRDN, SNX10, ART5, OXCT1, GLRA3, CRIM1, KDM4C, ZDHHC20, OSBP2, JPT1, OTOP1, RAPGEF2, ATAD2, LTK, SNX32, PCDH15, SAMD12, LINGO1, CFAP90, KSR1, NTN1, TRAPPC9, PTPRN2, SEMA3E, ZNF521, C1QTNF7, ZBBX, CLEC12B, IFT52, ATF7IP, DMD, GABRB3, DYNC2H1, EXOC6, BORCS8, TBC1D22A, MICU1, PSTPIP2, SIN3A, SMYD3, SMCHD1, SIRPG, COL6A3, PRKG2, AKT3, CNTN5, ITPR2, MSI2, SLC35E3, RASGRF2, RAD51B, USH2A, AMBRA1, THRB, CPEB2, BAGE4, FBXL17, TTC33, KCNIP4, TNRC18, PRKDC, PPM1H, OSBP, KCNB2, PCSK2, ASAP1, MAP2K4, BRD4, NAV2, EYS, ELOVL2, FLACC1, SLCO1B3, LAMA3, TTC28, CTNNA3, GPC5, PSD3, TBC1D5, PIEZO2, ARHGEF7, PAPSS2, NSF, CUL5, TRIM62, OR8G5, CSGALNACT1, SAMTOR, FGD4, YAP1, PRKAR1B, TRIM44, ARPC4-TTLL3, CADPS, CHSY3, SLC24A2, CCDC30, FREM2, PTPRT, TNRC6C, TNFAIP8, ERG, UTP4, F7, GABPA, YPEL1, ANK3, RUFY4, NFATC1, TEF, RBM47, MLC1, SLC13A3, CHST8, SNX9, NBAS, ERC2, GCM1, CACNA1A, ATP6V1E1, CDK11B, GALNT13, DEAF1, JARID2, VPS8, NBN, TTC39C, TEX9, TLK2, MME, SLC30A8, BAZ2B, MGMT, TAFA1, MS4A6E, ADGRB3, EPHA3, TNFSF13B, NBEAL1, DHPS, CLTB, SAMD5, RB1, CEP162, SNX3, GPR63, EPCAM, KITLG, ERAP1, SLIT2, MZT1, PPFIA2, CCDC148, CXCR2, WAC, ADSS1, SPARCL1, BCKDHB, SLC38A9, WDR11, WIPF1, PGM5, DNAH14, CA1, ASPN, PATJ, PPME1, PREX2, SLC66A2, GALC, BCAM, ZNF804A, PUS10, SSH2, WASF1, TGFB2, TSPAN33, GFOD1, CTTNBP2, ZPBP, EMILIN2, CENPH, LRP1B, PACRG, AK9, SYNE1, PAQR5, ROBO2, UMPS, MRPS6, ZFYVE26, TRPM1, EPG5, CNBD2, OSBPL10, MKRN2, PTPRB, PARVA, PRMT9, RABGAP1, BTNL8, GRIN2B, UBE3D, RORA, SORBS2, ARHGAP1, ACOXL, SETDB1, PKD2L2, DTNBP1, KLHDC8A, ATP6V1D, PARD3B, SART3, RADIL, COL14A1, PAMR1, STAG1, SUMF1, PIK3CB, ACACA, EDIL3, TTBK2, KLF12, CELF4, TPTE, EDA2R, ACAD11, PIGU, TFDP2, GART, MTREX, DIAPH2, BNIP1, ADAM29, CNOT6L, RNLS, NRG3, RGPD1, MAN1C1, USP8, PRDM16, ATG4C, OSBPL3, ARHGEF18, CNGA3, PCDH9, CFTR, VEPH1, RPL7L1, TIAM1, UXS1, BOK, AK8, CTNNA2, KIAA0930, TDRD3, PLG, SLC39A11, MMS22L, RNF216, COTL1, KCNH1, MEF2A, ACVR2A, TMEM72, RBM25, XXYLT1, VPS13D, DDX10, EHF, AK3, ANTXR2, RARS1, CYB5R4, DENND2C, TRIM71, CTSZ, RALY, C6, GPR68, ECT2, POGZ, GRK2, KSR2, CRACD, HYCC2, EGFLAM, HEATR4, AGFG1, GSPT1, PLA2G6, NUP160, DBT, PPP2R3A, HEPH, GLRA1, OTUD4, TRABD2A, MAP3K13, OTULINL, USP24, RNF111, PPP2CA, CDC25A, KAT6A, TOMM7, COL4A1, HDAC1, SVOPL, SUGCT, TUBD1, ATP6V1H, ESRRG, NCKAP5, ROCK1, ZNF567, STS, NOMO2, STPG2, KTN1, CDK14, SLC23A2, MPZL1, SLC17A5, MERTK, KDM2A, JADE3, STX8, FOXP1, GPR176, ARK2C, FDPS, IRF2, BMPR1A, PIBF1, ZNRF2, CEPT1, WRN, DMXL2, CSNK1G2, DAG1, CUX1, RETREG1, ZCWPW1, SCRN1, RAB3GAP2, SFMBT1, MYBBP1A, BAALC, SGCD, MAOB, THRA, CPEB3, PLSCR1, AOX1, RYR3, DIS3L2, PTPRD, ATP1A2, CNTN4, RBBP5, ATL3, MTTP, SYTL2, BAGE, HIPK2, LY75, CYP4Z1, SHROOM3, CASP4, MDGA2, SP140L, MAP3K9, CCDC34, GPM6B, MYH9, ZNF573, CUL4B, MTHFS, CEP128, BORCS8-MEF2B, KPNA3, PAFAH2, KIAA1217, RTF1, FOCAD, REV3L, CABLES1, NPC1, MEGF11, WBP1L, CD1C, FGGY, ABTB2, SND1, GHR, CD200R1L, NEDD4L, MAML3, RNGTT, MAP4K3, PKD1L2, POFUT3, BLTP3A, NUP98, ANLN, NOD1, ADGRG7, AVEN, TNFAIP6, SAP130, ORC2, ACSM5, CATSPERG, AP3B1, FBXW7, SLC8A2, IRX3, ADGRD1, ABHD6, NALCN, COL8A1, FSTL1, PPP1R12A, LYPD5, MAP3K1, SRD5A3, TNC, ANKRD36B, TBCK, CDH12, PRPH2, CEP295, TUFT1, RNF138, ENOX2, GRIK4, TTLL9, INPP4B, ZNF148, WDR93, GFPT2, LRP1, ARMC8, KCNMB2, PARG, AOPEP, IFT80, CDKAL1, SLX4IP, MECOM, LPP, FOXO3, COMMD7, TCF7L1, WWP1, LEKR1, MUC12, LYPD6, TPST1, IPPK, GPATCH2, PKIG, BLM, USP4, CHRM5, BTRC, RARB, HLTF, ELP4, DNAAF9, ZNF35, ZNF486, PIGN, ITGB3BP, E2F6, PRDM5, OGFOD1, EML4, CDH1, NR2C2AP, STARD13, ACVR2B, DPP10, ZBTB20, CHURC1-FNTB, FAF1, FAM53B, HNRNPR, KCTD9, SLC24A4, KANSL1L, MCTS1, ACER3, DPYD, NXN, PTPN12, SOX5, KMT2C, NBEA, COPS2, EPS15, DOCK5, PHLPP1, ERRFI1, SOCS6, INSR, KANK2, CNR2, CERS3, PLPPR5, GFM2, KLHDC7B, GMDS, KCNN2, RBM23, PNMA3, CLCN6, CLASP1, DNM3, ZNF595, MTFR1, MTUS2, SYNE2, WDR62, KIF5C, CSPP1, NAA35, CAMSAP2, CWC22, OPA1, PDGFRA, CEP112, PSKH2, LUZP1, UBR4, MLXIP, SPMIP3, KDM2B, C4orf33, PI4KB, GSTCD, LPAR1, KANSL1, ALG9, SRGAP1, TOGARAM1, ABCC3, PUM1, ARHGAP25, RAI14, CLDN10, ROS1, ANKRD46, SVOP, NAALADL2, MCU, MAN1A2, STN1, ZFAND3, HYDIN, TEX11, DNAI7, LMX1A, WDR64, MTOR, DTNA, LSP1, FRAS1, KHDRBS1, PELP1, CDIN1, PDK1, BMPR1B, PHF14, GLI3, TLE4, MLLT3, NUDT13, LRCH2, TRIM58, DLGAP1, CACNA1D, JAKMIP2, HAP1, SAFB, AZIN1, TBC1D31, GAB2, MAVS, MPRIP, ADGRV1, RALGAPA2, ALDH6A1, KLHL18, LCOR, MYBL2, CREB1, ZNF831, SPAG16, RSPO1, WDR7, CNTNAP4, FCER1A, MAP4, MBNL3, APPL1, EPHA5, CDK12, RBAK-RBAKDN, CEP70, EPHA4, SMIM14, SIKE1, HNF1A, PKHD1L1, GZMA, SHC4, PHACTR1, DHDDS, BCOR, PTK2, CDKN2A, ATP1B4, PLXDC2, GRIK2, PPFIBP1, WWTR1, WWOX, CHD6, MANBA, CLIP2, DHTKD1, TPP2, MTCL2, ASXL3, AVL9, CFAP299, MYO3A, CFAP36, RGS22, ATE1, STX5, TATDN3, ST8SIA1, FAM53A, IFI44L, RAPGEF6, PDE4DIP, TTC23, NUDCD3, STXBP6, CCM2, EXD2, DRC11, SLC25A18, HS6ST3, CCDC85A, ANKRD42, RUNX1T1, SACK1B, CDC73, STK40, DUSP15, IQGAP2, TMEM94, WWC2, CACNA1B, ENPEP, PABPC1L, DNAH9, FLT3, PDZRN4, ST7, BFAR, RAPGEF5, ANKS1B, CFLAR, KIF6, DAB1, FBXL2, SLF2, FNBP1, SLC35A5, STK31, INSYN2A, WDR70, ZNF652, SBF2, ARID1A, MIPOL1, CD44, ETF1, PCNX1, KIF16B, MBD5, NCAM2, SLC22A25, SLCO1A2, TMEFF2, MAP2K6, ODR4, HMBOX1, AGBL4, MACF1, WT1, NRF1, STK24, PRKCI, FSTL5, LRRC8A, CAP2, FBN3, PPP1R3F, VDAC1, CENPM, MYO1D, CAMK4, SNRNP48, MCCC2, CEP135, GNAT2, FAM193A

Column: gb-2014-15-4-r55-S3.xlsx-Additional_file_3-Unnamed_5
Caption: translocations. We found 664 somatic SVs in each IGC sample pair (285 large insertions, 28**3**)  Additional file 3Putative somatic gene breakages by structural variations  Click here for file
Genes (758): TEX11, LRRTM3, RAP1B, MAP3K3, DCDC1, CD96, CARD14, COL5A1, FGD4, RANBP10, ZNF320, PCID2, HECTD1, SLC52A3, ADARB1, WDR70, CFAP97, GALK2, PTPN21, RAC2, RTBDN, CNOT6L, FOS, ATP8B2, GSPT1, LHFPL3, GRIN2B, LSM14A, NLRC3, TRIM37, MOB2, CEP250, TMF1, NIPSNAP1, RBM47, ST3GAL1, CPQ, TTC28, MPP2, TMEM50B, KAT6B, PLXDC2, NEURL1, STK3, BPTF, GPC6, LRFN5, ADGRL1, SNRNP70, RBBP8, ZC3H3, RAPGEF1, PRPF18, GRHL2, LGR4, MKLN1, STPG2, NCAN, TLK1, LEKR1, IMPG1, PPP1R16B, ARHGEF28, ARB2A, CEP290, CCDC91, ALK, PIR, L3MBTL4, ATP1A3, SNX29, SLC1A2, TCF12, MEF2A, HSF5, C8orf44-SGK3, ZDHHC14, MLLT1, HYCC2, IARS1, SLC8A3, ATM, MACF1, TSHZ2, MIPOL1, SBNO1, IKZF3, DPYD, RUNX1T1, ZNF365, LOXHD1, FBXW8, PAK3, RYR3, FAM151B, EXOC6, SLX4IP, MRTFA, NALCN, TMEM72, FANCM, MPRIP, KCNB2, RRBP1, GOLGA1, NTM, MAGI1, FUNDC2, SNTG1, PXDNL, SLC41A3, FHOD3, WAPL, MYBL1, GAD2, CMYA5, CLIP2, PLEKHA5, JPH1, STS, HMGN5, RELB, TULP3, PTPRJ, ZNF814, METTL8, SMAD4, ANKLE2, TMEM154, ATP2A2, PRKG1, MTREX, ANKS1B, STAG1, TNRC6C, EXOC4, SP4, ACVR2B, GABRB3, SLC5A5, ANKRD12, CEP112, ZKSCAN7, MCM9, NAALAD2, EYS, RIMBP2, KCND3, DHRS4L2, SLC35D2, GARRE1, FAM53A, ERI1, JAK1, TMEM135, GALNT17, CKAP5, EEF1AKMT2, UBE3D, ADI1, NCOA6, RHOA, SNX32, GPHN, PARD3B, COX7B2, UPF2, FRMD4A, CNOT6, ARHGAP21, STK35, NAA15, TANC2, EZR, JMJD1C, DENND4B, PRKCI, DNAH9, BRMS1L, RAPGEF2, DNMT1, SMCHD1, GLG1, CLMP, BAGE, ANKRD36B, NEK1, RPL31, TMPRSS9, BMPR1B, SLC31A1, CHSY1, JAZF1, GTPBP4, BTBD9, VWA8, TMEM245, KRTAP4-7, KITLG, SLC22A3, NFE2L2, HPR, PDE1A, DENND1A, ST6GALNAC6, PRKX, SRBD1, ZDHHC18, CLPB, WARS1, ITPK1, ATP9A, IHO1, DMD, TRIM66, CTNNB1, LASP1, ACSM5, HDGFL2, ASCC3, HAS3, KIR2DS4, ADGRB3, CREB3L3, KMT2C, TPM4, LRP1B, PTPRA, PSMA8, ZNF761, ZCWPW1, CTNNA3, IFT81, KIF4A, PKHD1, FKBP3, EPHA3, CDK14, CBLB, DOCK1, YWHAE, NTRK3, THOP1, PCCA, FSIP1, ITPR2, PHKA2, ASPH, DPP10, LRCH2, CACTIN, UNC119B, KIAA0825, TBPL1, ASB14, LMAN2, PRIM2, ZRANB3, RNF111, PHLPP1, ITGA2, ACVR2A, ZDHHC2, KANK1, PATJ, EED, KANSL1L, ATAD2, SKA2, TTC23, SYCP2, MLC1, PDGFD, AK3, NCKAP5, NAP1L4, ITGAV, EDA, ABCA8, VPS37B, GSTCD, HIVEP2, DPP6, EZH2, ZFPL1, EFR3A, XRCC4, SDK1, MYOF, NELL2, CSMD3, DOP1B, ABCC1, MED13L, PRKN, ASAP1, CDH13, PRDM5, KIF3C, ERBB2, NELFCD, CNTNAP2, PRDM2, KNG1, HDAC9, ZNF599, NF1, SAMD12, ASGR2, FOXP1, ZNF622, FER, SMC1B, APOOL, CDH1, TRIP4, SLC12A8, HS6ST2, PCDH7, EPB41L2, SMARCC1, PIK3C2A, MMP3, PLEKHA8, ERBIN, SPIDR, PIK3CA, WWOX, AKAP8L, SPAG6, PRKAR1B, LRRC4C, SPIRE1, PLCXD3, STX5, MAP7, WWTR1, STOX2, ADCY9, LIG1, METAP2, EYA2, ZDHHC15, BAGE5, ZNF527, NCOA3, MED15, KCTD9, USH2A, FNDC3B, MAPK10, FSD2, KANSL1, TRABD2A, PLAAT4, PTCD3, LYPD5, CTPS2, SORBS1, FHIP1A, ERC1, FAM20A, CD101, ARK2C, DLG2, MAP3K13, TTN, MCOLN3, RBBP7, UNC5D, UBE2D3, PIGL, MCC, EPHA5, SORCS1, PABIR3, KCNU1, EPCAM, EML1, TSC22D1, PLEKHA6, ASB3, MTPAP, TMEM164, NWD1, PRIMA1, PALS1, GFRA1, AP4S1, PCP4, STK33, CLEC16A, GRK2, C11orf52, ESRRB, ERF, SMG1, ZNF385B, NHSL2, PLAC1, PDGFRA, NEDD4, SH3GL2, PSG6, MYO1E, FHIT, KCNQ1, CLASP2, MSN, TMEM117, FBN3, BICD1, ARHGEF12, BAGE4, MINDY4, XKR4, ABI3BP, C6orf132, TBC1D22A, YARS1, MRPS30, C8orf34, ME1, PIBF1, PLA2G4C, ABLIM1, PLA2G4E, PTPN9, TRIM44, FBXO11, STIM1, KIAA1328, ABCB5, AAAS, VMP1, LCP1, MYO1H, DTNB, VGLL4, VPS13D, ACSM3, MGST2, SPATS2, MYBBP1A, CIITA, PPP2R2A, SORCS3, ZC3H15, PTPRG, CCDC170, TEX9, CLYBL, TBC1D8, WDR27, DAB1, ATP9B, ROBO1, SPATA17, TENM1, GMDS, VSTM4, SIL1, COL6A3, PIEZO2, PDE4D, SLC5A12, SSH2, ANKRD31, CCNY, FLT3, LRRK1, EHBP1, OFD1, AFF1, CADM1, DOCK7, DENND1B, CNTLN, ADGRA1, NEK11, MEGF11, GRIN2A, SAFB2, F7, NCAM2, SLC7A14, MGMT, PPARG, AMDHD1, STK24, SMYD3, STXBP6, NOP14, OSBP2, APOO, BAGE3, ZNF25, PAN2, AGAP1, TOX2, MECOM, ZNF121, TTYH2, WDR91, EML4, PDCD2L, RSU1, XXYLT1, HOGA1, SHC4, SLC66A2, DNM2, NR3C1, DSCAM, C9orf57, CYSTM1, TET1, KIF13B, HECW2, MCTS1, RTKN2, FNBP1, ANKRD52, FOXN3, TNFRSF11A, MYSM1, SP140L, UQCC1, RCAN3, PPM1L, COL26A1, GRB10, CACNA1A, ADGRV1, PTPRD, PTPRT, TULP2, NRAS, PLCE1, SACK1B, SKAP1, LTK, FSTL5, FAM222B, TRIM2, NUP107, LIG4, CRACD, ZFYVE26, NUP210, UGGT1, TFPI, MUC4, TRAPPC9, KPNA3, ZFP3, LINGO1, APC, RSF1, COG5, LRMDA, TTBK2, SLCO5A1, DACH2, IL1RAPL1, TRPC4AP, MTUS2, BOK, IGF2BP1, ABR, PITPNC1, SETD2, LGR6, FKBP9, PTPRK, ARSL, FBXL17, PDSS2, CAMK4, HNRNPA2B1, MACROD2, PARN, PHTF2, PKD2L2, GFOD2, PRKCA, WDSUB1, SYNE2, COL4A5, DENND4C, MYO1D, GRK3, TFR2, LRRC8A, SGK3, TANGO6, ULK4, CUX2, MSI2, TRMT9B, SIRT2, CREB5, TYW1B, TBC1D5, PREPL, ERI2, LRRC15, CHEK2, SKIL, PHF20, POU5F1, CCNB2, DENND2B, MTRFR, CUL5, FOXO1, CBFA2T2, PTEN, HMBOX1, LILRB3, IMMP2L, JARID2, PARG, RAB30, NUS1, CDH3, SREK1IP1, SDCCAG8, SCFD2, KDR, TXLNA, UBR5, UGT1A8, AGBL1, ARID2, RRM1, ANK3, BDP1, TNRC18, SLC35E2B, GPR75-ASB3, ZNF738, COL4A1, PRKCB, KDM4C, WDR76, LYST, SLC35E1, ELP4, MAL2, OSBPL10, KIR3DL1, PPEF1, CSPP1, LARGE1, ADAM18, NT5DC3, PIN4, CFAP206, MEF2C, STARD13, FAF2, SNX9, SPHK2, DGKB, CCDC169-SOHLH2, DENND5B, EFNB2, PPM1E, GRIA3, UBE2W, GFPT2, GGT7, SCAMP4, PIK3CB, PRKDC, TMTC2, NAALADL2, CNTN6, RPS6KB1, ADAMTSL3, SVEP1, TBC1D22B, LAMC1, AGBL3, VPS13B, SCD5, PRR5-ARHGAP8, SPON1, HK1, RALBP1, GPC5, WDPCP, RHPN2, PARD3, NOX5, PDK1, TNRC6B, YAP1, PBX1, GXYLT2, SPPL3, BCL2, ADAMTSL1, CUL4B, MAGI2, PREP, KIF21A, RABGAP1L, PCMTD1, CRPPA, SIN3A, MARCHF7, SLC25A21, FAF1, MTHFD1L, OXR1, UBE2Q2, TRPC4, TNPO3, DOK4, SLC7A1, AMBRA1, MAVS, ZBTB20, ASB9, OSBPL1A, PAQR5, LAT2, TJP1, APPL1, RBMS2, CDH4, ERBB4, CYP3A7, CERS3, TSC2, HAP1, INPP4B, TMEM64, GRIK2, HDX, PRKCE, DPYSL4, XYLT1, LRBA, SEPTIN6, RFX4, FAT1, HSPBP1, RBFOX1, SMAD3, NIN, MYH9, BBOF1, TTLL9, GXYLT1, ARHGEF38
